Paper: PMC4166348
Gene lists read by software from the paper's tables and supplementary files (Rummagene). Names were converted to human gene symbols, whatever the organism studied; row order is not kept.

Column: dddt-8-1335.nxml--SGLT_member
Caption: source to drive the sodium pump.5 Details of the SGLT family are summarized in **Table 1**  Sodium-glucose co-transporter (SGLT) familySGLT1SGLT2SGLT3SGLT4SGLT5SGLT6
Genes (6): SLC5A1, SLC5A10, SLC5A11, SLC5A2, SLC5A4, SLC5A9
